Paper: PMC10883579
Source: Rummagene, which extracts columns of genes from supplementary tables. Genes are given as human symbols even where the study used another organism, and not in the table's order.

Column: pcbi.1011860.s001.pdf-1-Holobiont
Genes (8): C12orf57, C2, C3, C4A, C5, C6, C7, C9
